Paper: PMC8550016
Gene lists read by software from the paper's tables and supplementary files (Rummagene). Names were converted to human gene symbols, whatever the organism studied; row order is not kept.

Column: 418_2021_2015_MOESM1_ESM.docx-0-EBF1
Caption: Supplementary file1 (DOCX 855 KB)
Genes (8): PECAM1, EBF2, THY1, EBF3, GAPDH, VEGFA, MCAM, EBF4
